Paper: PMC12873222
Source: Rummagene, which extracts columns of genes from supplementary tables. Genes are given as human symbols even where the study used another organism, and not in the table's order.

Column: 41467_2025_68092_MOESM20_ESM.xlsx-Sheet1-Unnamed_12
Genes (26): ABO, APOC1, ARID1A, DENND1A, FES, FXR2, HSPA4, IFT81, MBNL2, MFHAS1, MORC1, MUC1, NMBR, NMT1, NSF, NUDC, PTCH1, REEP3, ROBO1, RPH3A, SPI1, STRN, TMEM106B, TNFSF10, WDR72, XKR6

Column: 41467_2025_68092_MOESM23_ESM.xlsx-Sheet1-Unnamed_12
Genes (46): ABO, AMBRA1, ANAPC1, APOC1, APOE, ARHGAP1, ARID1A, ATG13, CENPW, CHRM4, DCAKD, DENND1A, DGKZ, FES, FURIN, FXR2, HARBI1, HEATR5B, HSPA4, IFT81, MBNL2, MDK, MFHAS1, MORC1, MPDU1, MUC1, NMBR, NMT1, NRBF2, NSF, NUDC, PLEKHM1, PTCH1, REEP3, ROBO1, RPH3A, RSPO3, SPI1, STRN, SURF6, TMEM106B, TNFSF10, TNFSF12, WDR72, XKR6, ZNF408

Column: 41467_2025_68092_MOESM24_ESM.xlsx-Sheet1-Unnamed_4
Genes (28): ABO, APOC1, ARID1A, ATG13, DENND1A, FES, FXR2, HSPA4, IFT81, MBNL2, MFHAS1, MORC1, MUC1, NMBR, NMT1, NSF, NUDC, PTCH1, REEP3, ROBO1, RPH3A, RSPO3, SPI1, STRN, TMEM106B, TNFSF10, WDR72, XKR6

Column: 41467_2025_68092_MOESM25_ESM.xlsx-Sheet1-Unnamed_4
Genes (212): ACP2, ADAM11, ADAM15, ADAMTS13, AMBRA1, AMT, ANAPC1, AOC2, APEH, APOC1, APOC2, APOC4, APOE, ARHGAP1, ARHGAP27, ARID1A, ARIH2, ARL17A, ARL17B, ATG13, BCL2L11, BECN1, BLK, BLOC1S3, BPTF, C17orf58, C1QL1, C1QTNF4, C3orf62, CACFD1, CCDC43, CCDC71, CD164L2, CD68, CDHR4, CDK10, CENPW, CHMP1A, CHRM4, CHRNB1, CLASRP, CLPTM1, COX7A2, CPNE7, CRHR1, CRY2, CSTPP1, CTSB, DAG1, DALRD3, DBNDD1, DCAKD, DDX43, DEF8, DENND1A, DGKZ, DNAAF19, DPEP1, DRC4, ECHDC1, EEF1A1, EFNA1, EFNA3, EFTUD2, EIF4A1, ENTREP3, F2, FAM167A, FAM180B, FAM187A, FANCA, FDFT1, FDPS, FES, FMNL1, FOXQ1, FURIN, FXR2, GBA1, GFAP, GJC1, GMPPB, GNAI2, GNAT1, GPATCH11, GPATCH3, GPN2, GPR107, GPX1, GUCA1C, HARBI1, HEATR5B, HEXIM1, HEXIM2, HIGD1B, HMGN2, HNRNPLL, HSPA4, HYAL3, IFI6, IFT81, IHO1, INKA1, IP6K2, KANSL1, KBTBD4, KLHDC8B, LHX2, LRP4, LRRC37A, LRRC37A2, MADD, MAPT, MBNL2, MDK, MED22, MEIOC, MFHAS1, MON1A, MORC1, MPDU1, MSRA, MST1R, MSTO1, MTCH2, MTCL3, MTMR9, MTO1, MTX1, MUC1, MYBPC3, NCKIPSD, NDUFS3, NEIL2, NICN1, NLGN2, NMBR, NMT1, NR0B2, NR1H3, NRBF2, NSF, NUDC, NUP160, OBP2B, OXGR1, P4HTM, PACSIN3, PIGV, PLEKHM1, PLSCR3, PPP1R3B, PSMC3, PSME3, PTCH1, PTPRJ, QRICH1, RAPSN, RBM6, REEP3, REXO4, RHOA, RNF123, ROBO1, RP1L1, RPH3A, RPRML, RSPO3, RUNDC3A, SAT2, SENP3, SHBG, SLC17A5, SLC39A13, SOX15, SPI1, SPIRE2, SPPL2C, STH, STKLD1, STRN, SURF1, SURF4, SURF6, SYTL1, TCF25, TCTA, THBS3, THSD7A, TMEM256, TNFSF10, TNFSF12, TNFSF12-TNFSF13, TNFSF13, TNK1, TOMM40, TP53, TPD52L1, TRAPPC6A, TRIM46, UBA7, VPS9D1, VWDE, WDR6, WDR72, WNT3, WRAP53, XKR6, ZC3H6, ZDHHC18, ZFP36L2, ZNF408

Column: 41467_2025_68092_MOESM25_ESM.xlsx-Sheet1-Unnamed_5
Genes (211): ACP2, ADAM11, ADAM15, ADAMTS13, AMBRA1, AMT, ANAPC1, AOC2, APEH, APOC1, APOC2, APOC4, APOE, ARHGAP1, ARHGAP27, ARID1A, ARIH2, ARL17A, ARL17B, ATG13, BCL2L11, BECN1, BLK, BLOC1S3, BPTF, C17orf58, C1QL1, C1QTNF4, C3orf62, CACFD1, CCDC43, CCDC71, CD164L2, CD68, CDHR4, CDK10, CENPW, CHMP1A, CHRM4, CHRNB1, CLASRP, CLPTM1, COX7A2, CPNE7, CRHR1, CRY2, CSTPP1, CTSB, DAG1, DALRD3, DBNDD1, DCAKD, DDX43, DEF8, DENND1A, DGKZ, DNAAF19, DPEP1, DRC4, ECHDC1, EEF1A1, EFNA1, EFNA3, EFTUD2, EIF4A1, ENTREP3, F2, FAM167A, FAM180B, FAM187A, FANCA, FDFT1, FDPS, FES, FMNL1, FOXQ1, FURIN, FXR2, GBA1, GFAP, GJC1, GMPPB, GNAI2, GNAT1, GPATCH11, GPATCH3, GPN2, GPR107, GPX1, GUCA1C, HARBI1, HEATR5B, HEXIM1, HEXIM2, HIGD1B, HMGN2, HNRNPLL, HSPA4, HYAL3, IFI6, IFT81, IHO1, INKA1, IP6K2, KANSL1, KBTBD4, KLHDC8B, LHX2, LRP4, LRRC37A, LRRC37A2, MADD, MAPT, MBNL2, MDK, MED22, MEIOC, MFHAS1, MON1A, MORC1, MPDU1, MSRA, MST1R, MSTO1, MTCH2, MTCL3, MTMR9, MTO1, MTX1, MUC1, MYBPC3, NCKIPSD, NDUFS3, NEIL2, NICN1, NLGN2, NMBR, NMT1, NR0B2, NR1H3, NRBF2, NSF, NUDC, NUP160, OBP2B, OXGR1, P4HTM, PACSIN3, PIGV, PLEKHM1, PPP1R3B, PSMC3, PSME3, PTCH1, PTPRJ, QRICH1, RAPSN, RBM6, REEP3, REXO4, RHOA, RNF123, ROBO1, RP1L1, RPH3A, RPRML, RSPO3, RUNDC3A, SAT2, SENP3, SHBG, SLC17A5, SLC39A13, SOX15, SPI1, SPIRE2, SPPL2C, STH, STKLD1, STRN, SURF1, SURF4, SURF6, SYTL1, TCF25, TCTA, THBS3, THSD7A, TMEM256, TNFSF10, TNFSF12, TNFSF12-TNFSF13, TNFSF13, TNK1, TOMM40, TP53, TPD52L1, TRAPPC6A, TRIM46, UBA7, VPS9D1, VWDE, WDR6, WDR72, WNT3, WRAP53, XKR6, ZC3H6, ZDHHC18, ZFP36L2, ZNF408

Column: 41467_2025_68092_MOESM27_ESM.xlsx-Sheet1-Unnamed_6; 41467_2025_68092_MOESM28_ESM.xlsx-Sheet1-Unnamed_6; 41467_2025_68092_MOESM36_ESM.xlsx-Figure_5-Figure_5
Genes (15): ARID1A, CENPW, FES, GPN2, HSPA4, MPDU1, NMBR, NUDC, PIGV, REEP3, RSPO3, SYTL1, TNFSF12, WNT3, ZFP36L2

Column: 41467_2025_68092_MOESM29_ESM.xlsx-Sheet1-Unnamed_6
Genes (14): ARID1A, CENPW, FES, GPN2, HSPA4, MPDU1, NMBR, NUDC, PIGV, RSPO3, SYTL1, TNFSF12, WNT3, ZFP36L2

Column: 41467_2025_68092_MOESM30_ESM.xlsx-Sheet1-Unnamed_6
Genes (14): ARID1A, CENPW, FES, GPN2, HSPA4, NMBR, NUDC, PIGV, REEP3, RSPO3, SYTL1, TNFSF12, WNT3, ZFP36L2
